Paper: PMC2823645
Gene lists read by software from the paper's tables and supplementary files (Rummagene). Names were converted to human gene symbols, whatever the organism studied; row order is not kept.

Column: 1471-2156-11-4.nxml--Gene
Caption: A total of 1**2**  Results from the rcPCR bootstrap statistics (×4000), DurocAKR1C4CYB5A_-8(5'UTR)CYB5A_iso1-2CYP11A1CYP17A1CYP19A2CYP21_exon8CYP21_exon9DHRS4FTLHSD3B_exon2HSD3B_5'UTRHSD17B4NCOA4PGRMC1SMPD1STARSULT2A1
Genes (11): AKR1C4, CYP11A1, CYP17A1, DHRS4, FTL, HSD17B4, NCOA4, PGRMC1, SMPD1, STAR, SULT2A1
